Paper: PMC4014188
Source: Rummagene, which extracts columns of genes from supplementary tables. Genes are given as human symbols even where the study used another organism, and not in the table's order.

Column: supp_ddt671_ddt671supp.docx-0-Supplementary_Table_S1_Previously_Published_and_Current_GWAS_Results_for_BCC_Associated_Variantsa_4
Caption: Supplementary Data
Genes (7): TGM3 RGS22 TERT RHOU KRT5 KLF14 TP53
